Gene lists read by software from the paper's tables and supplementary files (Rummagene). Names were converted to human gene symbols, whatever the organism studied; row order is not kept.

Genes (10): C5, C12orf57, C3, C6, C9, BBS9, C2, PLAC8, C4A, C7
Column: ja5c19806_si_001.pdf-48-Unnamed_0

Paper: PMC12856905
